Paper: PMC4972243
Source: Rummagene, which extracts columns of genes from supplementary tables. Genes are given as human symbols even where the study used another organism, and not in the table's order.

Column: ECE3-6-4203.nxml--Code; ECE3-6-4203.nxml--Lagos; ECE3-6-4203-s002.docx-1-Lagos
Caption: analysis of molecular variance – AMOVA (Table 5), and pairwise of F ST (Table **4**)  Pairwise population Nm values based on F ST (above diagonal) and pairwise F ST values (below diagonal) for red‐bellied piranha populations based on eight microsatellite lociPRACAMREICATSTOANAARAMAR
Genes (6): BTG3, CAT, IRF1, KRIT1, NSD1, S100A6

Column: ECE3-6-4203.nxml--Populations
Genes (7): BTG3, CAT, CLEC3B, IRF1, KRIT1, NSD1, S100A6
